Paper: PMC8417698
Source: Rummagene, which extracts columns of genes from supplementary tables. Genes are given as human symbols even where the study used another organism, and not in the table's order.

Column: Table_2.xlsx-Table_S2-Supplementary_Table_2_List_of_inflammasome_genes_prioritised_in_kidney_stone_disease
Caption: prioritization did not highly rate inflammasome genes (in other words, lacking genetic evidence; see **Table S2**)  Click here for additional data file
Genes (55): AIM2, AKT1, BCL10, BIRC3, CARD8, CASP1, CASP12, CASP4, CASP5, CD36, CHUK, CREBBP, DDX3X, DHX33, EIF2AK1, EIF2AK2, EP300, ERC1, GAPDH, GSDMD, HMGB1, HSP90AA1, IKBKB, IKBKG, JAK2, LYN, MAPK14, MEFV, MTOR, MYD88, NFKB1, NFKB2, NFKBIA, NFKBIB, NLRC4, NLRP1, NLRP3, PYCARD, PYDC1, PYDC2, RELA, SRC, STAT1, STAT3, SYK, TBK1, TICAM1, TLR4, TLR6, TP53, TRAF2, TRAF3, TRAF6, UBA52, UBE2N

Column: Table_4.xlsx-Table_S4-Supplementary_Table_4_List_of_pathway_crosstalk_genes_identified_in_kidney_stone_disease; Table_6.xlsx-Table_S6-Supplementary_Table_6_Cross-disease_analysis_of_pathway_crosstalk_genes_using_a_supra-hexagomal_map
Caption: that contains highly ranked and interconnecting genes (p=3.2×10−99 on permutation test; Figure 3A and **Table S4**)  Click here for additional data file
Genes (53): BCL10, BCL3, BIRC3, CARD11, CD40, CD40LG, CFLAR, CHUK, CREBBP, CTNNB1, FBXW11, GAPDH, IKBKB, IKBKE, IKBKG, JAK2, LCK, LYN, MALT1, MAPK14, MAPK3, MAX, MTOR, MYC, MYD88, NFKB1, NFKB2, NFKBIA, NFKBIB, PDPK1, PIK3CA, PIK3R1, PRKACA, PRKCA, PRKCB, PRKCZ, RELA, RELB, RIPK1, RIPK3, SQSTM1, SRC, TBK1, TICAM1, TLR3, TNFRSF1A, TP53, TRAF1, TRAF2, TRAF3, TRAF6, TYK2, ZBP1

Column: Table_3.xlsx-Table_S3-Supplementary_Table_3_List_of_nephrolithiasis_genes_prioritised_in_kidney_stone_disease
Caption: of their interaction neighbors highly rated (p = 7.9 × 10−29; Figure S2 and **Table S3**)  Click here for additional data file
Genes (43): AKT1, BCL3, CHUK, CREBBP, CTNNB1, EP300, GRB2, HSP90AA1, IKBKB, IKBKG, IL1B, JAK2, JUN, MAPK1, MAPK14, MAPK3, MTOR, MYC, MYD88, NFKB1, NFKB2, NFKBIA, PDPK1, PIK3CA, PIK3R1, PRKCA, PRKCB, PRKCD, RELA, SLC26A6, SPP1, SQSTM1, SRC, STAT1, STAT3, SYK, TFF1, TP53, TRAF2, TRAF6, TYK2, UBA52, VDR

Column: Table_5.xlsx-Table_S5-Supplementary_Table_5_Information_on_pathway_crosstalk_genes_that_are_targeted_by_approved_or_phased_drugs
Caption: whether pathway crosstalk genes are targeted by approved or phased drugs (Figure 4A and **Table S5**)  Click here for additional data file
Genes (18): BIRC3, CD40, CD40LG, IKBKB, JAK2, LCK, LYN, MAPK14, MAPK3, MTOR, PDPK1, PIK3CA, PRKACA, PRKCB, SRC, TLR3, TNFRSF1A, TYK2
